Gene lists read by software from the paper's tables and supplementary files (Rummagene). Names were converted to human gene symbols, whatever the organism studied; row order is not kept.

Genes (22): IL15, FGF7, IFNG, IL4, FGF9, IL7, CXCL10, IL5, IGFBP1, CCL1, IL2, EGF, BDNF, FGF6, CXCL13, GDNF, IL6, IGFBP3, FGF4, IGFBP4, IL3, HGF
Column: v1.xml-Table_1-Name

Paper: PMC6133242
